Source: Rummagene, which extracts columns of genes from supplementary tables. Genes are given as human symbols even where the study used another organism, and not in the table's order.

Genes (19): RPS15 RPS17 RPS24 RPS28 RPS29 HTR1E PSMD1 RPS26 RPS5 RPS20 RPS13 FAU RPS23 RPS27 RPS25 RPS19 RPS21 RPS18 RPS16
Column: 40615_2023_1725_MOESM1_ESM.docx-3-

Paper: PMC11481687
